Source: Rummagene, which extracts columns of genes from supplementary tables. Genes are given as human symbols even where the study used another organism, and not in the table's order.

Genes (1017): SDHA, CRY1, ALKBH7, MLYCD, OXNAD1, GCSH, CARS2, TOP1MT, DTYMK, SLC25A42, MRPL42, SFXN1, MIMS1, STYXL1, GTPBP10, MRPL30, PDP1, SLC25A28, ACAD9, BCL2A1, TIMM10, DLAT, EPHX2, ADCK5, TIMM9, TIMM50, ME2, TACO1, NUBPL, NBR1, VDAC3, DNAJC28, PRELID1, MRPS11, SIRT5, SFXN4, DLST, MRPS28, SAMM50, SLC25A14, QTRT1, COA4, GPAT2, PTGR3, ACAA2, ARMCX6, GOT2, ATAD1, ACSM3, CRAT, YBEY, ACSM5, CHCHD4, ACSS1, PET100, HIGD1A, TRMT61B, GCDH, COX6C, CROT, FASTK, GLYCTK, SIRT3, CYP11A1, CHCHD5, MISO1, MRPL49, PLGRKT, BLOC1S1, MAOA, CBR3, UQCRQ, OXCT2, ACADSB, PITRM1, MSRA, STOML2, PANK2, GPT2, LETMD1, GLDC, MTRF1, SFXN5, ALDH5A1, TOMM7, PHB2, EFHD1, PAICS, PRODH2, DNLZ, FBXL4, PDE2A, CYC1, PRDX5, TMEM126A, WARS2, TAMM41, UQCRFS1, ACAD11, COX4I2, SLC25A36, PARS2, CMC1, LARS2, LACTB2, CLPP, GFM2, TIMM8A, TRNT1, MRPL44, SLC25A32, NSUN3, AGPAT4, BCL2L1, PUSL1, UCP1, FTH1, TOMM34, ALDH2, ACOT11, MIEF2, LDHD, HAO2, SUPV3L1, MRPL55, TOMM20, POLG2, BCKDHA, C5orf63, PISD, NDUFA6, NUDT13, COX6A1, CPT1C, PRDX6, GATC, NDUFB1, COASY, SLC25A44, MRPL40, MPV17L, ABHD10, BCL2L11, TRMT1, METTL15, ACSM2B, L2HGDH, NFS1, FXN, CLYBL, MICU3, CPT1B, COX8C, PXMP4, ETFDH, FASTKD2, PGAM5, MTFP1, IVD, SLC25A12, SLC25A16, CAT, LACTB, ACOT2, CHCHD7, FASN, TST, TMEM205, POLRMT, CHDH, CDK5RAP1, ALDH7A1, MSRB3, DARS2, HARS2, NDUFV2, MRPS24, PRODH, PTPMT1, NDUFA13, SURF1, TIMM44, VDAC2, HSPD1, NDUFB2, YRDC, MSRB2, ARMCX3, MRPL38, HPDL, ACO2, CYCS, SOD1, SUOX, KGD4, MFN2, COQ4, HSPA9, NDUFS7, ABHD11, SARDH, MRPL15, MRM1, CYP11B2, COX18, VARS2, MTRF1L, MRPL39, TRMT5, RHOT2, ADCK2, BNIP3L, NUDT9, AGMAT, NDUFB11, SLC25A53, MOCS1, MRPS18C, MRPS35, UQCRC1, OCIAD2, SUCLG2, GUK1, TFAM, NT5M, NFU1, PMPCA, MRPS31, POLG, PNPT1, FUNDC1, OSGEPL1, SLC25A43, RMDN3, SERAC1, PDHA1, LIG3, BCL2, MRPL13, CLPB, DNAJC15, ETFB, PRDX3, ALAS1, NDUFS8, RPUSD3, CHCHD2, SLC25A1, FASTKD1, MTCH2, SMIM8, GPAM, SLC30A9, NDUFC1, COQ7, PNKD, SOD2, CMC4, SDHB, MRPL54, EHHADH, ECHS1, RTN4IP1, MCCC1, GTPBP3, OXSM, IFI27, NDUFB4, NDUFA1, TMEM177, NOA1, MRPL18, METTL17, NIPSNAP1, ACOT7, PDSS1, MRPS7, FAHD1, MGARP, PDHB, POLDIP2, MARS2, NUDT5, MRPL53, LDHB, TMEM65, SLC25A47, TMEM14C, MTO1, LONP1, ROMO1, GLYAT, ALKBH1, ADCY10, TDRKH, MRPL2, SETD9, C2orf69, TXNRD2, MTFR2, FABP1, SLC25A13, MIPEP, SLC25A41, NIPSNAP3A, SPTLC2, MCAT, ABCD1, QDPR, PTRH1, GSR, CEP89, DNM1L, MDH2, AKR7A2, FHIT, OXCT1, DHRS4, GDAP1, MGST3, PRDX2, MTHFD1L, SPR, PABPC5, SLC25A22, ACADS, MRPS17, ALDH1L2, SLC25A29, IMMP2L, COQ5, SLC25A31, COX5B, MRPS18B, LYPLAL1, CKMT2, IBA57, XPNPEP3, HSDL2, TIMMDC1, NDUFS3, PPA2, DMGDH, ABCA9, GRSF1, AK2, UQCRH, DHTKD1, MTX3, ACSM1, ALDH18A1, SLIRP, PICK1, COXFA4, FUNDC2, COX14, PNPLA8, NDUFA2, CCDC90B, GFM1, MRPL23, HSD17B10, BOK, MMADHC, MRPL1, SPG7, HSD17B8, NDUFA10, QRSL1, ECI2, SLC25A52, DLD, PPM1K, TMEM126B, ALDH3A2, MAOB, OPA3, SLC25A27, IDH3A, USP30, PDPR, NDUFS6, BAK1, MRPL35, SND1, MRPS21, ECH1, TOMM40L, TIMM8B, PC, NGRN, HINT2, AKAP10, CYP27B1, TOMM40, RFK, COX4I1, STAR, MRPL16, ABCB7, NDUFB10, BCO2, DBI, SLC25A23, THEM5, CHCHD1, LYRM2, PMAIP1, OXR1, COXFA4L3, FAM162A, TRIAP1, AASS, NDUFA11, SPHKAP, SDHD, STOM, CPT2, ARG2, MCUR1, ELAC2, ACOT9, LDHAL6B, TOMM22, SLC25A11, TRIT1, OTC, GHITM, CPS1, TTC19, HINT1, MICU1, NIT1, AGXT2, PPIF, NT5DC3, COX11, HSD17B4, TCAIM, AK4, ECHDC2, CISD1, MACROD1, MCCC2, MUTYH, AUH, VPS13D, GOLPH3, MCU, SLC25A48, NARS2, CCDC127, SPATA19, PDK2, COX8A, ATPAF2, COQ10A, FTMT, MRPL41, COQ3, AGPAT5, NDUFA8, NDUFAF5, MRPS14, CRYZ, FARS2, OGDH, DGUOK, ECHDC3, BCKDHB, IARS2, TRMT2B, MRPL3, POLQ, PDSS2, MTX1, CS, GPX4, FDXR, MRPL12, SDHAF1, CMPK2, PET117, PCCA, BID, RECQL4, COX6B1, NDUFB6, FH, NDUFAF7, ISCA1, AHCYL1, NDUFB3, AKAP1, C1QBP, AADAT, NSUN2, GUF1, GLUD1, MRPS10, SLC25A18, MPC2, ACSL1, SUCLA2, PARL, MRS2, PTCD2, COMTD1, COX19, RAB24, MGST1, MPC1L, MRPL22, GLS, NDUFS5, CRLS1, SLC25A34, NDUFB9, TIMCC, METAP1D, GATM, HIGD2A, MRPS15, FDX1, YARS2, PLD6, HMGCS2, BCL2L10, BCS1L, MCEE, ACSM2A, HADHA, ACADL, COX5A, SCO2, ATAD3A, CCDC51, BAX, HOGA1, NDUFAF3, RPIA, TMLHE, SLC25A3, CHCHD6, COMT, ANGEL2, PINK1, AK3, MRPL50, MRPL45, DUT, NMNAT3, MYO19, ECSIT, CA5A, TMEM70, GCAT, NLN, SLC25A15, OSBPL1A, MRPL11, NDUFV1, AURKAIP1, RBFA, UQCRB, C8orf82, GPX1, NEU4, TMEM186, CKMT1A, MCL1, TEFM, COX7A2, GADD45GIP1, NDUFAF4, MRPS23, MRPS30, ACAA1, SPRYD4, PTGES2, NDUFS4, MAVS, SLC25A26, TRAP1, ACSL6, IMMP1L, ALDH6A1, IDI1, NIT2, COA1, ACSM4, NDUFAF1, MIEF1, SMIM20, MRPL4, PGS1, SDHAF2, FDPS, GLRX2, MRPL14, MECR, NUDT6, SLC25A51, TRUB2, MRPS33, EXD2, MPV17, ARMCX1, IDH3B, CASP9, OAT, SLC25A46, SLC25A5, RNASEH1, ATAD3B, MRPL34, MRPL9, MRPL10, RDH13, CHPT1, MRPL47, OXLD1, BPHL, DHODH, CYP11B1, SYNJ2BP, ISCA2, SPIRE1, COX15, MTCH1, SSBP1, ABCB8, DAP3, SLC25A33, FPGS, COQ10B, PCK2, HEMK1, ASPNAT, ISCU, TXNRD1, BOLA1, ADCK1, AKR1B10, DCAKD, ECI1, MIX23, MTRFR, CASP8, THG1L, ABAT, GLUD2, ALDH9A1, ACLY, MTPAP, CYB5R3, RPUSD4, MRPL37, LRPPRC, PLSCR3, PARK7, MCCD1, MRPS2, FAM185A, SLC25A19, OMA1, PRSS35, NDUFB8, CHCHD10, GSTZ1, PEX11B, NSUN4, HEBP1, COQ6, NDUFB7, TIMM17A, AMT, MPST, MRPS25, ETHE1, NME3, MRPL36, HMGCL, MRPL20, MRPL24, C6orf136, IDE, TRMU, MMAA, EARS2, MALSU1, PDE12, SLC25A20, CASP3, SLC25A38, AGXT, DHRS7B, ABCB6, COX7B, MFN1, ACP6, UQCR11, VDAC1, DHRS2, DDX28, COX7C, SERHL2, NUDT8, MMAB, ARL2, MRPL21, TUFM, MGME1, MRPL43, AARS2, NDUFAF2, MRPL32, BDH1, SHMT2, PXMP2, MRPL48, SFXN3, FKBP8, NME4, APOOL, MRPS16, COX10, APOO, DIABLO, PYCR1, DNAJA3, HTRA2, TRMT10C, SUCLG1, YME1L1, MRPS26, PHB1, FECH, PCBD2, OCIAD1, TIMM17B, MRPL19, BOLA3, MRPL46, TMEM11, POLB, SLC25A30, PHYH, FKBP10, BNIP3, SLC25A35, RMND1, REXO2, DBT, PYCR2, NIF3L1, LETM2, COQ2, COX7A1, MRPS5, ECHDC1, MRPL27, AIFM1, CMC2, TOMM5, GRHPR, RSAD1, SIRT4, GFER, SLC25A40, ALAS2, DHRS1, CKMT1B, NDUFA12, HINT3, TXN2, LIPT2, PUS1, SDSL, MTHFD2L, TFB1M, FAHD2A, LYRM4, UCP2, PMPCB, ETFA, UQCR10, RDH14, MTHFS, ABCB10, THEM4, NDUFS1, HSCB, PCCB, HSPE1, NDUFS2, TFB2M, ACADM, TIMM23, MRPS34, NDUFV3, GLOD4, TOMM20L, ERAL1, MTFR1, PDK4, OPA1, STARD7, SLC25A45, OGDHL, AIFM3, ARF5, MICU2, DNAJC11, UQCRC2, DECR1, ADHFE1, NDUFA5, BBC3, PREPL, MRPL28, NDUFA3, NADK2, BAD, HCCS, ACSF3, METTL4, CPOX, COX7B2, MPV17L2, ME3, STX17, MRPL51, PIF1, TK2, SCP2, THNSL1, MRPS9, BCAT2, PDK1, KMO, SPHK2, FASTKD3, COX17, SLC25A25, HTATIP2, MTG1, SPATA20, UQCC2, ACADVL, CA5B, LETM1, MTFR1L, PYURF, PDHX, COQ9, COA6, TSTD1, LIPT1, PDHA2, D2HGDH, TOMM6, GLRX5, TIMM10B, TARS2, CLPX, COA3, NIPSNAP3B, MRPS27, FASTKD5, METTL5, OGG1, SDR39U1, TIMM22, PRELID2, TMEM143, ALDH1L1, FOXRED1, ACSF2, ALDH1B1, DHX30, LYPLA1, BCL2L13, APEX1, COX6A2, UCP3, AFG3L2, CISD3, CYP24A1, VWA8, SDHC, HIBCH, MRPL52, ARMC10, SLC25A37, NNT, LYRM9, ACACB, MTIF2, TIMM13, NDUFB5, GSTK1, MIMS2, AMACR, NDUFA7, MFF, NUDT2, RARS2, C15orf61, MRRF, MRPS18A, EXOG, PPOX, HIBADH, PDF, NAGS, UNG, BCL2L2, SFXN2, PAM16, NDUFA9, OXA1L, MTX2, DNAJC4, FIS1, SCO1, SARS2, FLAD1, ACOT13, HADH, COA5, HADHB, TOP3A, FASTKD4, GRPEL1, COX16, PPTC7, MRPS12, CYB5B, TSFM, MRPL17, ACCS, RHOT1, MUL1, HDHD3, ENDOG, PNPO, MRPL33, DNAJC19, MTFMT, BCKDK, HSDL1, COX6B2, PDK3, CPT1A, ALDH4A1, NLRX1, BIK, AIFM2, RMDN1, PRDX4, DMPK, SLC25A39, ACAD8, ISOC2, NME6, PTRH2, TIMM21, CHCHD3, MRPS22, ACAT1, COX7A2L, SMDT1, HAGH, LYRM7, NTHL1, DCXR, ACAD10, SLC25A10, ATPAF1, ARMCX2, IDH2, COX20, NDUFAF6, SLC25A24, ACACA, IMMT, IDH3G, GLS2, NDUFAB1, NUDT19, PTCD3, PDP2, GPD2, NDUFC2, MRPS6, DUS2, GRPEL2, TSPO, SLC25A21, CYP27A1, AGK, ACSS3, LIAS, PRKACA, ABCD3, SLC25A4, MTIF3, SNAP29, LAP3, CBR4, LYRM1, NT5DC2, ABCD2, DNAJC30, MTHFD2, MPC1
Column: 41586_2025_9745_MOESM4_ESM.xlsx-Sheet1-Supplementary_Table2_List_of_Mito-related_genes_from_genome-wide_CRISPR_screen

Paper: PMC12823391
